Paper: PMC4450061
Gene lists read by software from the paper's tables and supplementary files (Rummagene). Names were converted to human gene symbols, whatever the organism studied; row order is not kept.

Column: ppat.1004617.s006.docx-0-Gene_Name
Caption: was >1.25-fold higher for 42 genes <1.25-fold lower for 4 genes in D4GDI-treated cells (**S1 Table**)  The list of up-regulated/down regulated genes in macrophage infected with M. tb.Microarray processing and data analysis were performed using Illumina Single Color HumanHT-12_V4. The fold change in expression level of gene was calculated as a normalized mean of infected macrophage+D4GDI/ infected macrophage ratios of the four biological replicates (test sample number) per gene. Genes with >1.25 fold ratios were considered as up-regulated in the test sample.(DOCX)  Click here for additional data file
Genes (38): DENND5A PSTPIP2 CD44 SERPINB2 RHOU CCL23 MMP12 IL7R HLA-DRB5 PTGS2 NAMPT CCL1 ADORA2A FOLR3 SGPP2 IL36G CCL3L1 RDX QPCT MRC1 SDS IDO1 C1QTNF1 NIBAN1 IL1A IL6 UHMK1 CCL4L1 TNFAIP6 CXCL5 SPATA20 DYRK2 XYLT1 NDP LAMP2 IL1B SIVA1 FAM107B
